Paper: PMC10973883
Source: Rummagene, which extracts columns of genes from supplementary tables. Genes are given as human symbols even where the study used another organism, and not in the table's order.

Column: fonc-14-1331271.nxml-Table_1-Gene_abnormality
Genes (6): APC NF1 NF2 PTCH1 RB1 TP53
